Paper: PMC12589118
Gene lists read by software from the paper's tables and supplementary files (Rummagene). Names were converted to human gene symbols, whatever the organism studied; row order is not kept.

Column: 41586_2025_9571_MOESM5_ESM.xlsx-Figure_1D-Unnamed_1
Genes (13): BBS9, C12orf57, C2, C3, C4A, C5, C6, C7, C9, NUCLEOLIN, PLAC8, SUPT20H, TBL1XR1

Column: 41586_2025_9571_MOESM13_ESM.xlsx-Extended_Figure_7J-Unnamed_1
Genes (6): ZNF208, ZNF43, ZNF492, ZNF676, ZNF729, ZNF98
